Gene lists read by software from the paper's tables and supplementary files (Rummagene). Names were converted to human gene symbols, whatever the organism studied; row order is not kept.

Genes (7): AP1S3, ARF5, GNG2, PRRC2A, PSMB9, PTCD2, TTC38
Column: EHP2045.nxml--Gene
Caption: corrected threshold p-value<1.19×10−7 and with 4,980 CpGs at the False Discovery Rate (FDR) p-value<0.05 (**Table 2**)  Genome-wide differential DNA methylation associated with NO2 exposure (per 10 μg/m3 ) in the LifeLines Cohort Study (n=1,017)PSMB9ARF5TTC38GNG2PTCD2AP1S3BAT2

Paper: PMC6047358
